Gene lists read by software from the paper's tables and supplementary files (Rummagene). Names were converted to human gene symbols, whatever the organism studied; row order is not kept.

Genes (255): AMHR2, RPS25, COL1A1, MATN2, COX6C, RPL10A, COXFA4, EIF4A2, JPH4, HSPA6, HSPA1B, REEP6, H1-0, BAMBI, NPW, H3-3A, ATP5MJ, RPL22, AMH, RPL13, GATM, RPS5, EMILIN1, RACK1, SNRPF, RPS4X, TMEM258, MAG, OCIAD2, GPX7, RPL37A, ATP5MC2, C7, SOX4, ITM2C, LHX9, MSC, BGN, TMEM97, MEST, SNRPD1, RPL24, HMGN2, CFDP1, COX6B1, NICOL1, CIRBP, MFAP4, RHOB, APOA1, MFAP2, RPL5, TOR2A, RND3, HNRNPA1, ACTB, INHBA, PDRG1, RPS3A, RPS8, COL15A1, RPL34, HSP90AB1, PCDH9, RPL32, TIMM13, RPS13, SLC25A6, TSHZ2, RPL37, RPS14, RPL39, RPS27A, EIF3E, H2BC21, CFL1, SMIM1, RPL26, ACTG1, TCIM, RPS7, SYT1, RPL7, RPL21, HNRNPDL, RPL35, RPS19, RPLP2, RBP1, RPL17, INHA, HNRNPC, RPS2, NDUFB1, EEF1A1, NKAIN4, MMP2, RGS2, HTRA3, RPL35A, PHF14, FABP5, COX7C, SSR2, RPS27, KCNE4, PGRMC1, RPS23, BEX2, IL11RA, TNNI3, STC1, IGFBP2, RPS21, BEX1, NREP, DACH1, RPL18A, CLDN11, RPL41, NONO, PAFAH1B3, NUDT11, RPS6, RPS15, EIF3H, COL4A2, SERPINH1, RPLP0, RPS29, EIF3L, FOXS1, RPL27A, TYRO3, CTSV, ID1, MIF, SPARC, CHST2, BCHE, PXDN, FXYD6, FAU, RPL36, SRPX, RPL10, DNAJB1, OSTC, CITED1, ST13, RHOC, ATP5MK, PTMS, MDFI, RPS15A, RPSA, CPXM1, RPS3, SUSD3, RAB13, RPL29, RPL11, ATP5ME, IGFBP4, RPL6, NPM1, DUSP2, HMGB1, TMEM141, ISYNA1, FBL, PLAC1, ATP5F1E, COMMD6, TOMM7, SCG5, EBPL, RNASE1, SNRPD2, CCND2, RPL27, RPL38, CNTFR, COL5A1, LMO2, TCF21, WFDC1, RPS16, RPL28, ATP5MG, RPL15, RPS18, MDK, RPL9, RPL31, SOX11, UQCRB, CDH7, ENC1, PDGFRB, RPL36A, CCDC102B, RPS24, RPL4, FSCN1, TMSB10, STMN1, COL3A1, ID3, RPS4Y1, RPL23A, HNRNPA1L2, RPL30, HES1, ATP5MF, NAP1L1, RPL23, CHCHD10, FATE1, PABPC1, UQCRQ, RPLP1, ASS1, NDUFS5, TMA7, HMGN5, IGF2, TRMT112, HMGN1, SNRPE, HNRNPH1, PTMA, EIF3F, HSPE1, RASL11B, HSPA1A, TCEAL5, RPS28, UQCRH, PRMT9, COL4A5, NPTX2, POSTN, SEC61G, LSM7, BANF1, COPE, HSPD1, RPS11, CLEC11A, LDHB, RPL13A, RPS12, RPL18, ABRACL
Column: NIHMS1520903-supplement-4.xlsx-neoLC_DEG-Differentially_expressed_genes_in_the_neonatal_Leydig_cell_subset_relative_to_all_other_neonatal_somatic_cell_clusters
Caption: enriched for expression in fetal LCs compared to adult (Figure 5E; e.g., ribosomal genes, **Table S3**)

Genes (515): ATP1B3, FAM114A1, MT-CYB, LPIN1, H2AJ, HSP90B1, SDC2, RDX, SLC51A, HPGD, EPS8, SMIM19, CLEC3B, DST, PLEKHF1, TACC1, ANXA11, CHURC1, TAGLN2, S100A13, B2M, SRI, RAP1B, ITGB1, PCOLCE, FBLN2, TXNRD1, APOE, PODN, MT-CO2, CAVIN3, FHL2, ZBTB16, CAPNS1, GNAI2, CD59, SPRY1, TNFSF10, SOD3, COMT, COL6A3, CDKN1A, SH3GLB2, ENG, DDAH2, CCDC74A, SCPEP1, NTAN1, ABI3BP, TRAM1, HERPUD1, TUBB4B, IGFN1, MT-ND2, TSPAN4, EBF1, CAST, VIM, CMIP, KRT13, CAV2, LRP10, UBALD2, GAMT, RGS10, LAMB2, S100A11, UAP1, ENTPD2, IFI44L, ABHD14A, ETFB, CAMK2N1, SLITRK4, NOL3, CRYAB, MLF1, NUPR1, SSPN, TUBB2A, FKBP8, TIMP1, COPZ2, ITM2B, PRDX4, CSTB, HEXB, IGFBP3, APP, S100A6, CFH, SORL1, CCN5, GSTP1, UACA, HSD17B3, LRRC17, FKBP5, NFE2L1, GALNT10, CAVIN1, GSTM5, HLA-C, NEGR1, PPP1R15A, EIF5A, VCAM1, PRELP, KLF9, KIAA0040, BLVRB, TXNIP, MGST1, PI16, FBLN5, MGP, WNT2B, SELENOM, NR3C1, TMSB4X, ABLIM1, ATRAID, UROD, TKT, JOSD2, RAI2, MAF, SOD1, AIF1L, CYP27A1, ALDH1A1, TMEM47, THBD, IFITM3, PKDCC, MFAP5, NQO2, NFIB, CLIC3, XBP1, LGALS3, KLF2, C1R, DPEP1, RTN4, AKR1C1, ATF3, PKM, FGF7, ACADVL, DHRS7, CYB5A, CLU, TSPAN8, KDELR3, TNP1, HCFC1R1, LUM, SCP2, MXRA7, MT-ND4, ADAMTS5, BLOC1S1, GPX4, BRI3, CDKN2C, CXXC5, PRDX5, CRISPLD2, PRRX1, BHLHE41, CBR1, COL6A2, FGL2, PDCD4, FXYD1, CYP26B1, PMP22, IFIT3, JUND, AKR1C3, ANKDD1A, PLP2, SERPING1, NDRG2, NUCB2, RCN3, CD63, GSTA1, HSF4, CAVIN2, CILP, PTGDS, PDLIM2, HLA-A, TMEM59, ALDH1A3, CYSTM1, PDK4, IL6ST, CLEC2B, GSTT1, ARL6IP5, DPT, ATP6V0E1, TM4SF1, MT-ND1, LAMA4, UGP2, LSP1, CMBL, UFL1, MYH11, MYL9, PCYOX1, PRXL2A, IGFBP6, PLPP1, TSKU, RABAC1, DNAJC1, UBE2S, ZBTB7A, ANXA2, ALDOA, LDHA, MGLL, SMOC2, PIGT, WIPI1, FN1, APOD, SEMA3D, CLIC1, FBN1, IMMP2L, TPPP3, NFIA, REXO2, SLC44A1, GUSB, AKR1C2, CRYL1, FUNDC2, EGFR, ECE1, ST6GALNAC6, VKORC1, ALKAL2, CCNL1, EID1, MIER1, TSC22D3, FTL, MT1X, VAMP5, IFI6, CYP11A1, ANGPTL5, VIT, AK3, FGFR1OP2, ATP6V0D1, SFRP4, CHPT1, ASPA, CAV1, A4GALT, TMEM158, SMIM14, GUCY1A2, LAMC3, GPX3, TIMP3, PLTP, LCNL1, MT1E, ZCCHC24, NBL1, JUN, DAB2, INMT, SCARA5, GSTM3, DDX5, HLA-F, OSR2, LHFPL6, SPTBN1, ANGPTL4, CEBPD, ANXA4, CPQ, GOLGB1, VEGFB, MT-ND5, FOSB, G0S2, SERPINE2, MAP1A, CREB3L1, OGN, BST2, ANGPTL1, HLA-E, PID1, DPP7, APMAP, CBX6, ECM2, TMEM38B, CD81, SULT1A1, CTSK, MTDH, FLRT2, IGF1, PRPS2, LAG3, IGFBP5, MT2A, IQGAP1, CD151, LGALS3BP, EZR, CREG1, TFPI, ARHGAP10, NPC2, CPE, GADD45B, DDIT3, MYADM, LSAMP, FZD3, AOX1, SDCBP, PSMB9, TGOLN2, TRIP6, NHERF2, EFEMP2, DEXI, CST3, CD74, ANXA7, FUCA2, FGFR1, EIF1, CYB5R3, NQO1, PIR, PROK1, C11orf96, S100A4, APOC1, SERPINB6, SPART, FAM162A, RHOQ, GPNMB, MTPN, DAAM1, HMGB4, PPP1R1B, TUBA1C, KLF4, EFEMP1, TMEM109, OMD, CFD, EMP1, F10, SNCG, PODNL1, IRF1, ABCA9, PSMA3, NFE2L2, FEZ1, ITM2A, DCN, NFIC, RNH1, OPTN, BTG2, CHMP2A, PRDX1, PPIC, PENK, AHNAK, SFRP1, CCDC80, CAPG, TSPO, RRAS, CPM, NFKBIA, LEPROT, C1S, MT-ATP6, SNTB2, LAMP1, APRT, MXD4, ABCA8, PRM2, SPARCL1, SBDS, GLUL, GSN, TIMP2, CALD1, CBR3, SVIL, ANXA1, LMNA, SRRM2, SRSF5, RPS27L, ISCU, CYBRD1, FHL1, PRM1, DSTN, ZFP36, NR2F1, GAS6, IFITM1, PDGFRL, ATP1A1, HLA-B, SELENBP1, PILRA, EXOSC7, TMEM37, RARRES2, STEAP4, PSAP, GABARAPL2, HDLBP, SYNGR1, RBPMS, HHIP, LMOD1, FHL5, ASAH1, ADD3, SERPINF1, SERP1, TAX1BP1, ANXA5, CCPG1, UCHL1, TMT1A, LTBP4, GYG1, IFI35, DPYSL2, ARHGAP21, PIK3R1, MVP, ISLR, IL32, TUBA1A, SMARCA1, GNAO1, CIB1, PLAC9, KLF13, SQSTM1, ARHGAP20, BNIP3L, LARP6, CTSF, SYTL4, SOCS3, THY1, NTRK2, YBX3, CAT, ADIRF, CHRDL1, LTBP1, EPHX1, MAP1B, RHOBTB3, CELF2, AEBP1, IGFBP7, SLC66A3, NR1H2, TRIB2, INSL3, RAI14, TLN1, RXRG, CD34, SAV1, AGTR1, RGS22, IFI27, NEURL1B, S100A10, PNRC1, AHCYL1, DNAJC3, ASPH, GADD45G, KCTD12, PLPP3, FBXO2, CTSH, SRSF7, ARHGDIB
Column: NIHMS1520903-supplement-4.xlsx-adutLC_DEG-Differentially_expressed_genes_in_the_adult_Leydig_cell_subset_relative_to_all_other_adult_somatic_cell_clusters
Caption: enriched for expression in fetal LCs compared to adult (Figure 5E; e.g., ribosomal genes, **Table S3**)

Genes (624): PDGFRB, GDI2, RPL34, CEBPD, AP3M2, MYO1B, CRIP1, ZNF641, PHB2, COMMD6, TESC, COL4A1, ADAMTS9, BCAM, RPL26, LASP1, ING4, PLEKHO1, G6PD, RPS7, EIF2S3, COL27A1, RPS14, WSB1, LETMD1, PTPN2, RASL12, PAN3, ARID5A, SNRPE, PLN, ARHGEF7, GEM, SVBP, TCIM, RBPMS2, UBXN1, CTNNAL1, PTP4A3, MCAM, KTN1, GSTA4, RPL28, SLC43A3, WDR83OS, HSPB1, FAU, RPS27A, NUDT4, MSC, DHPS, SNRPB, CRIM1, MPDU1, ARHGEF17, NET1, RERGL, RASL11A, RRAD, ATF7IP2, CITED1, GPR20, RPL8, SUSD3, ATP5F1B, ESAM, KLHL23, IMPA2, TNFRSF21, FXYD6, FLOT1, STING1, RPS24, CHST2, RPL32, CTSD, GAS6, PDE4C, CHCHD10, AFAP1L2, EMX2, RSL24D1, DAAM2, RPLP0, ID3, ARPC1A, CTSV, H1-10, DOCK6, H3-3B, DARS1, SMIM1, RPL27, DUSP1, ARPC1B, RAPH1, SORBS3, RPS15A, RAPGEF5, HES4, SYF2, RASGRP2, SPINT2, UBE2A, FRMD4A, SH3RF1, METTL9, CRELD1, SREK1IP1, TPPP3, TSC22D1, NFATC4, SIPA1L2, HIGD1B, CDK6, B2M, ZNF703, MT-CO3, FATE1, SLC38A11, INF2, TXNDC12, RPL37, PFDN5, SPRY2, CABIN1, WWP2, FABP5, TBC1D1, COL3A1, OAF, CSNK1E, TSPAN7, CDS2, SGCE, ACTB, TMEM39B, RHOB, GJC1, KLHDC8B, SINHCAF, TXNIP, GNB4, EGFLAM, MRPL28, CCT8, MAFB, EML4, AAMP, RAC3, LDB3, FAM241A, CD248, SLC6A9, ADGRF5, EIF4EBP1, NT5C, POLR2G, CDK4, CD82, ADAMTS5, TSPAN3, MTHFD2, CPNE2, HINT2, RPS8, NR3C1, CDH6, HRC, ACTG1, SLMAP, RPL36, IGBP1, DEPP1, NREP, YWHAH, COX4I2, UQCRH, SUN1, RCE1, MGST3, SNRPD2, CRIP2, COX7C, A2M, CAMLG, RPL18A, FRMD3, NRP1, LOXL2, CLMN, RPS28, SOX4, PTGDR2, PDGFA, COL1A2, RPL29, MBOAT7, MT2A, APOA1, RPS19, KCNE4, RPS25, CD55, FILIP1, ACYP1, COL5A2, SMDT1, KLF6, RPS6, SLIT3, PPP1CA, PLOD1, CYBA, EFHD2, IER5, PDE3A, COPE, VMP1, MZT2B, MGST2, MRPS22, SLC2A3, SLC75A1, NOSTRIN, TRA2B, PRKG1, NDUFB1, JUN, BTG2, COBLL1, PICALM, SNAPC2, RPL23A, RAB1B, GJA5, DLC1, ARPC5, ABR, LRCH4, ADM, MDK, SMTN, MT1E, COXFA4L2, MT-ND4L, PHF20L1, ZFHX3, TSTD1, CLIC1, ADAP2, PTMA, ATP5ME, COX4I1, FJX1, REM1, SERPINI1, SKA2, GNG5, PTGIR, DNAJB1, DNAJB4, PLA2G5, PSME1, HNRNPH1, ID4, RBMX, PROCR, NID1, TMEM176B, HSF1, SERTAD1, ANGPT1, RPL35A, ATF4, TNFRSF1A, MYL12A, IFITM1, RTL8A, DBI, RPS23, PRSS23, FOS, ENPEP, DTX3, ZNF586, ANAPC10, TMEM165, MEF2C, ARID5B, BTG1, ATP1A2, RND3, MFGE8, LGALSL, TUBA1A, TAGLN2, TBX2, ADAMTS1, FZD7, PDE1A, ANKRD10, HSPA6, GATM, PCDH9, RPL15, FAM32A, BHLHE40, EHD2, RPS16, EGR1, MYL6B, TDO2, HSPA1A, ISG15, SLC27A3, ACTN4, ANO1, SLC12A2, HMGB2, TGFBR2, HSPA2, EPHB6, EIF3E, BSDC1, SGCA, POLR1D, EIF3H, PLP2, RUNX1T1, PTEN, SYNE2, RPL10, ADRA2B, PMEPA1, SLCO3A1, EIF3D, ADISSP, RPL30, ID2, UBA2, COL1A1, RPS21, VASN, KHDRBS3, SSR2, NR4A1, FXYD5, BAMBI, CTDSP2, SEC14L1, C1QTNF1, UBB, RCSD1, PLXDC1, RPS27, NPM1, UTRN, TMSB10, EBPL, RPS2, DNAJA1, EIF4A3, PXDN, PELO, RPL11, ANGPT2, ECRG4, PLCL1, PTH1R, TMEM204, CLK1, ATF6B, CSPG4, ADIRF, CDC42EP4, PABIR1, JUNB, AMH, HEY2, PHLDA1, ARL6IP6, HERC5, EBF1, EPHA2, RPL14, EIF3M, AGTR1, MAP3K7CL, PLAT, RPL27A, RPL17, ISYNA1, TINAGL1, SELENBP1, RPL22, CEBPB, VIM, TGFB1I1, PABPC1, RPS5, SUPT4H1, VASP, LHFPL6, IFRD1, CCR10, REEP6, ADGRA2, RPLP1, ZNF90, HES1, PDK4, TECR, CBLN1, HOPX, TMSB15A, CXCR4, RALB, NOTCH3, COL4A2, GSTA1, ARHGEF2, EFHD1, ADCY3, MT-ND3, ARF5, ITGA4, CDCA7L, WNT6, HIGD2A, ARPC2, RPS29, NSA2, GJA4, TMEM141, MYLIP, PHLDB2, TM4SF1, RPL37A, VCL, ETS1, RPS15, ETV6, SPARC, BEX1, SNRNP70, GPX1, CPE, HNRNPA1, SPRY1, H1-0, ATF3, C1orf198, RPL35, ATP5MG, RPL18, RAB11B, RPS18, RACK1, LBH, HNRNPA1L2, FAM162B, ALKBH7, IER2, COL18A1, TRA2A, PPIF, FOXS1, KCNJ8, TMEM258, RBP1, GNG11, NBEAL1, GPX3, FRZB, ARHGAP42, RPS13, NCK2, RNASE1, SRSF1, MRPS7, NTF3, CMTM3, GUCY1A1, BGN, RPS3, PMAIP1, INHA, RPL38, PRMT1, SLC38A2, UQCRB, EAPP, AKAP13, ZEB2, HIP1, VSIR, MIF, ZFP36L1, ITGA1, MRPL52, GPM6B, NFIB, ZYX, SMAP1, COX6B1, TNNI3, ENY2, SOCS3, XAB2, GRN, PTK2, NFASC, PRPF38A, HSPA1B, LRRC32, GPRC5C, THOC2, RPLP2, CYTH3, RPL21, FABP4, OGG1, HSPE1, RFXANK, EPS8, NECTIN2, CYGB, UBXN6, MPRIP, ID1, ATP5MC2, MLLT6, CCDC102B, SLC25A5, BMP1, INPP4B, AOC3, PTRHD1, MAP1LC3A, RGS16, OAZ2, KRTCAP2, MEST, IGFBP3, TCP1, CD9, RPL39, BANF1, NHERF2, AUP1, ABTB1, NELFCD, CCND1, C7, CCNDBP1, PKIG, PABPN1, TIMM44, CYFIP1, STMN1, ZNF711, TFPI, NONO, NICOL1, PACSIN2, NR4A2, RGS5, AMOTL2, RPL41, PAWR, HLA-E, AIP, C1orf21, IFITM2, ITGA7, ARHGAP29, ARHGAP15, S100A10, AP1S2, PGF, RPL7, HLA-C, ARMCX2, SEMA5A, FNBP1L, RPL31, NDRG2, TBCA, CSKMT, ARHGDIB, RPRD1A, APH1A, IGF2, ARMCX6, HNRNPK, LITAF, CCNB1IP1, HLA-B, GNAI1, TGFBI, POMC, TPT1, ABRACL, CD46, SERPINH1, TMEM97, CDKN1B, NTRK2, CIRBP, GUCY1B1, CARHSP1, EPAS1, ING1, TAF1D, PDLIM1, FOXP1, ZNF385D, NRGN, LYRM4, SYNGR2, HDAC5, NES, GSTK1
Column: NIHMS1520903-supplement-4.xlsx-neoPTM_DEG-Differentially_expressed_genes_in_the_neonatal_PTM_cell_subset_relative_to_all_other_neonatal_somatic_cell_clusters
Caption: enriched for expression in fetal LCs compared to adult (Figure 5E; e.g., ribosomal genes, **Table S3**)

Genes (539): NOTCH3, FXYD1, SBDS, ARPC5, KLF6, TSPAN7, EGR1, RERG, CPM, CCDC3, ACTN4, SLMAP, DRC12, HMGN2, LGI4, RGS3, PDE3A, PDK4, RGCC, ARHGAP6, TPM1, DEPP1, YBX1, HIPK2, CSRNP1, AMIGO2, ECI1, ARHGEF7, MYH11, TLE1, POMP, NMNAT2, HSPB8, PDCD10, CYSTM1, RASSF4, GEM, CD9, RASAL2, GUCY1A1, EPHB6, EHD2, COX14, A1BG, NAXE, REEP1, NMRK2, MT-CYB, CDS2, COBLL1, PNRC1, GJA4, LRRC32, TSPAN12, ID3, SYNE2, FADS3, LDB3, ESAM, CCDC69, HSDL2, YWHAZ, ATP5ME, VDAC2, CALD1, CCDC107, IQGAP1, NFIB, SUSD5, IER2, BCAM, CAPZA2, DMPK, RAPGEF5, GADD45B, NEURL1B, SELENOM, MYLIP, THBS1, KLHL23, NDUFV2, PKIG, KLHDC8B, CXCL12, COX6A1, SCN3A, MT1A, PDCL3, LINGO1, ARID5B, TRIM47, ITGB1BP1, AOPEP, ATP5F1D, EDNRB, TMEM51, SIGIRR, ARHGEF2, ZFP36, ID4, H3-3B, S100A4, GJC1, TPPP3, CNNM2, MYL9, HRAS, FAS, ATP5F1B, MT-CO3, IQSEC1, B2M, MT-ND4L, PPP1CA, RGS5, VSIR, TBC1D1, TNP1, MAF1, MT1M, JUNB, ZEB2, PRDM16, GADD45G, KHDRBS3, SNRK, ROCK1, EPAS1, ISYNA1, SLC25A6, PTMA, SPEG, PDLIM3, PDE1A, HSPA1A, DGKG, KCNAB1, PIP5K1B, CAMK2G, TBX2, IRF1, ENTPD3, COQ10A, ANXA1, MYOZ1, MAP7D3, RBPMS, MYL6, PTK2, CARHSP1, CDKN1A, RHOB, MICOS13, SERPINI1, PRM1, CSRP2, ANXA11, PMEPA1, COX6B1, SYNE1, HEY2, NTN4, HES4, GPX3, SNTB1, RASGRP2, ARPC2, ARHGEF10L, SMIM30, COX8A, SLC25A4, CLMN, ABTB1, NTRK3, NRGN, CHLSN, PDLIM1, PTPN14, ARHGAP42, C1QTNF1, TSPAN13, GSTK1, UBE2N, UTRN, NES, SERTAD1, NTF3, RAP2A, SLC25A5, ACTB, TMEM108, HLA-B, CSRP1, COX4I1, POPDC2, MT-ND1, TGFB1I1, MSRB3, SGCA, COX7A1, TAGLN2, SELENOW, TPM2, NAB1, CAVIN1, FHL5, MT-CO2, NRIP2, INF2, KIAA0232, CD44, C1orf198, CAMK2N1, NDRG2, NFASC, INAFM1, PPP1CB, LIMS2, LRRC10B, MFGE8, GPR20, FAM162B, HLA-C, C12orf75, MT-ND2, HRH2, NT5C3B, ETS2, ANAPC15, GLRX5, BLOC1S1, JPH2, UQCRC1, SOCS3, AKAP13, ENTPD1, ATP1A2, MAFF, PTP4A3, FOS, YWHAH, AP1S2, CCND1, ARPC1B, AXL, FLNA, PPP2R5A, SYPL1, SBSPON, HACD1, GNB4, RRAS, CACNA1C, MOB2, ACO2, ARID5A, ABR, HIGD2A, GPX1, PGM5, ADAP2, SOX6, TNFRSF12A, MINDY2, FOXP1, STING1, MCAM, KLF9, IER5, SLC8A1, CALM2, DACT3, CAP1, MT-CO1, NDUFB10, CHRAC1, MEF2C, TLE4, NDUFAB1, TACC1, TMEM165, DOCK8, CNN1, PPP1R15A, HCFC1R1, FABP5, NDUFB6, ATP5MC2, DBI, ATP5PF, NET1, ODC1, WDR1, STAT3, SLC4A7, LHFPL6, PLN, RGS16, PPP1R12C, TLN1, LGI2, RIPOR2, VCL, NDUFA1, ITIH5, NRARP, MT-ND4, PRM2, HSPB1, COXFA4L2, PIP4K2A, DLC1, RAMP1, FOXN2, PPP1R14A, CAMTA1, PRRG4, NDUFB9, RGS7BP, GUCY1B1, CHCHD10, ARHGAP29, SMIM10, NSMCE1, PRSS23, ARL6IP4, ADAMTS1, HSPB7, CAV2, GBP2, ADIRF, GLRX, LBH, PRKG1, IER3, ZFHX3, MYO1B, INPP4B, FABP4, COX17, MT-ND3, RERGL, JUN, SPRY2, NUDT4, VEZF1, SUN1, NDUFB7, PDGFA, ANO1, B3GNT2, H4C3, PDE4C, H1-10, PDE4DIP, MYO1C, SLCO3A1, ASAH1, SYNM, IRAG1, CYCS, ID1, AKAP1, KCNMA1, NRP1, ELOVL5, ACTR3, CTSZ, LRRTM1, CHURC1, RASL11A, COL27A1, DAZAP2, FKBP4, FRZB, TUBA1A, FILIP1, HIP1, SLIT3, CEBPD, IL17B, OAZ2, PICALM, PLP2, PLEKHO1, RALY, COX5A, FRK, SMTN, PCSK7, MYOCD, ID2, KCNE4, ACTA2, PLA2G5, NDUFA6, UGP2, JAG1, LMOD1, CRIP2, DUSP1, NCALD, CSNK1A1, NIBAN1, MYADM, MT1E, PGF, UBA2, NTRK2, KCTD10, YBX3, TESC, DES, UBE2D2, GRK5, PPP1R12B, SNCG, PPP1R12A, ITGA1, AURKAIP1, H2AJ, DAPK3, COX7A2, PHLDA2, MT2A, BTG2, TUBA1C, BTG1, PLS3, IFITM2, COX7C, CDH6, EPS8, GNAS, HEXIM1, COX4I2, CTNNAL1, SMIM12, ATF3, EPS8L1, CSPG4, ZNF703, MAP3K20, MPRIP, CYC1, HIGD1B, MAP3K7CL, MT-ATP6, CSDC2, RXRG, ITGA3, TINAGL1, FGD4, MAPRE2, CBLN1, CAP2, FNBP1L, ITGA7, WTIP, AOC3, HAPLN2, ATP2B4, CRIM1, CABP1, CASQ2, MGST3, TSC22D1, FAM241A, ANAPC16, UQCRH, FILIP1L, A2M, CCL2, CRIP1, TSC22D3, ITGB5, ALKBH7, SYNPO2, EFHD1, HDAC5, ILK, BAG1, PDLIM5, LDLR, COX7B, FRMD4A, RBPMS2, DYNLT1, NFKBIA, GAPDH, LRRFIP1, TAGLN, SORBS2, GPRC5C, GPRIN3, LGALSL, ARHGAP10, CEBPB, NDRG4, LMNA, SLC38A11, PLCE1, ATP5MG, CAVIN3, NFKBIZ, DGKH, RAP1A, CYBA, ATP5PD, NDUFS7, MTHFD2, PFN1, KLF2, ZNF385D, MGLL, DSTN, PLA2G2A, RCAN2, FOSB, ASAP2, IGFBP5, COX5B, ZBTB16, ARPC1A, ITGA8, JAK1, MT1X, PACSIN2, VIM, RASL12, NDUFA5, RRAD, PPDPF, SOD3, A4GALT, HES1, CAV1, SIVA1, KCNA5
Column: NIHMS1520903-supplement-4.xlsx-PTM-NL_DEG-Differentially_expressed_genes_in_neonatal-like_PTM_cells_in_adult_somatic_cell_relative_to_all_other_adult_PTM_cells
Caption: enriched for expression in fetal LCs compared to adult (Figure 5E; e.g., ribosomal genes, **Table S3**)

Genes (538): BNIP3L, DEXI, RGMA, TMEM119, IGFBP4, VAMP5, CERCAM, GMPR, ANGPTL4, SPTBN1, WNT2B, TMEM59, PLIN2, ANXA2, ZMAT3, MRC2, POR, VCAN, CBR1, TPD52L1, PTCH1, ECE1, BOC, APOD, PLA1A, NFIX, CD302, PFN2, DAB2, SMIM14, GREB1, HACD3, SIN3B, SRM, ANTXR2, GLIPR1, PDGFRL, IFIT1, COLEC11, TMED10, FBXO2, CST3, DPP7, ST13, PMP22, MLXIP, GTF2A2, MFAP4, EMC10, PGRMC1, DPYSL3, CALR, EZR, OSR1, CDO1, ASPH, RPL12, BHLHE41, CAMK1D, DCN, CFD, ALDH9A1, DMD, SFRP1, CA11, NRG2, NUPR1, F3, GNAO1, CHPT1, INSL3, CDH11, CES1, MGP, QPRT, LCNL1, ITGA9, CHD3, OLFML2B, PODN, PEA15, NCKAP5L, BEX3, HLA-DPA1, FBLIM1, GCSH, MAP1A, RAB34, ICA1L, RAI2, MAF, KRT19, GSN, SEMA3D, ME1, SVIL, AR, AEBP1, KLHL42, TMEM98, TMED3, ADD3, RARRES2, CBX1, NFE2L2, ANKDD1A, ARL6IP5, SERPINF1, BDH2, RWDD4, PARD3B, CC2D1A, CLEC11A, SMARCA1, LTBP2, LTBP1, CCDC8, HS3ST1, TIMP1, SSBP3, RHOD, RFK, PFKL, PAK3, IL6ST, FBXO21, MORF4L2, PIK3R1, TSPAN33, COTL1, SELENOP, CCPG1, WLS, ANKRD35, SKIL, NEXN, GNB5, ST3GAL4, SULF2, IFI44L, ANKRD65, GAMT, GALM, RCN1, CSTB, BST2, CLMP, TCEAL5, SNX6, MBNL3, RDX, GOLM2, TCEAL3, F10, PBX1, WFDC1, IL34, ASS1, NPC2, COL15A1, FAM114A1, NUCKS1, SLC51A, ENPP1, EFEMP2, PDIA6, AKR1C1, ANXA7, BAG5, PDLIM4, TMEM45A, RGS22, C1R, PENK, HDDC2, CBLN4, ITM2B, RGN, PRDX6, HSP90AB1, COL6A3, TCEAL9, RORA, LMO4, MOCS2, ASPA, IGFBP2, CDC42EP5, CPXM2, PSAP, TIAM1, ACAA2, PLEKHF1, TOR1AIP2, TMSB4X, CPED1, UQCC5, NIBAN2, CREB3L2, GPNMB, MAN1A2, PDE5A, PLXDC2, ITPK1, LAMA4, PDIA3, G0S2, VWA1, RAB1A, NISCH, SMARCA2, PGM1, C1S, EPDR1, PKM, TNNT3, MITF, FHL2, HNMT, CCDC74A, SPART, CFH, LMAN1, SERPINA5, ALDH1A1, KRT13, CYB5A, RASSF2, IFI6, ACP5, TTC3, PRPS2, PRDX2, IL32, PID1, AKR7A2, GSTM3, WFS1, DPEP1, HSPB6, CILP, FTL, PDLIM7, SRPX, MARCKS, PRNP, MMP14, MIMS2, CMBL, NLRP1, PEMT, HDLBP, SLC35G1, ITM2A, HSPA12A, FLRT2, HTRA1, MYOZ3, LY6E, LAG3, ADH5, ISCU, RHOBTB3, PEG3, DYNLT3, SNAP25, DNPH1, IGFBP7, IFI27L1, COL6A2, OGN, WWTR1, MXRA8, RRBP1, ADCY5, PTMS, CALU, PLTP, MZT2A, SCD5, GLUL, PTN, MXRA7, MATN2, LDB2, OBSL1, SOCS1, COL16A1, FBXO17, MFAP2, ISLR, FBN1, TMT1A, XYLT1, FBLN5, COPZ2, TSPAN4, SPG21, HMGN1, TCF21, TIMP2, EMILIN1, SSPN, HEBP1, PPP2CB, LAMA2, CTSL, BNC2, SLF2, ENTPD6, IGF1, MMP23B, NAP1L1, LAYN, LPAR1, MICAL2, TXNDC16, SEMA3C, ENPP6, GALNT10, RIC3, PDLIM2, NUCB2, S100A6, FBLN2, PDPN, PHLDA3, PYGB, FERMT2, NEO1, GLT8D2, ATP6V0E1, NPDC1, GSE1, PCMTD1, MYOC, PDZRN4, LGALS3BP, PCDH7, SMOC2, PHGDH, COMT, DDX24, TAX1BP3, SNTB2, PRELP, PRDX4, NDN, VGLL3, RASD1, PODNL1, COL1A1, SYNGR1, PKDCC, SESN3, PLPP3, HTRA3, SERP1, SPATS2L, ZDHHC19, APMAP, THSD4, IGFBP6, PWWP3B, ITSN1, NRXN2, CTSK, PTGR3, KLHDC8A, TNNC1, APOE, PDGFRA, ARX, GTF2I, SH3BP5, SERPINE2, CTIF, TLE5, PSD3, LPIN1, ECM2, HSP90B1, MARCKSL1, CD81, LAMB1, SCRG1, LTBP3, CYP26B1, EMP2, SH3BGRL3, CACNA1D, CMIP, INMT, ST6GALNAC4, RHBDD2, RPP25, SMPD3, GOLGB1, DNASE1L3, SMOC1, CNN3, GULP1, NSMF, PDCD4, ENG, NPTX2, LSAMP, AK3, ALDH1A3, MGARP, APOC1, ING2, CKB, ANGPTL1, PHYHD1, SEC61B, MAPK10, CBY1, PALMD, BICC1, SARAF, TCEAL4, PROK1, LTBP4, WIPF3, PTGDS, SPTAN1, SCN7A, PSRC1, CTSF, AOX1, CRISPLD2, RAB4A, REXO2, KCNMB1, RAB31, TSKU, BBX, RBBP7, FAAP20, LAMC3, AK1, TSHZ2, CYBRD1, ENC1, SSR3, HLF, QDPR, NFIC, MAP4K5, UACA, ATP1B1, TPM4, PSIP1, MPZL1, CAVIN2, MGST1, MMP2, CHPF, TENM2, UXT, PLD3, DPT, MYH10, DAAM1, SHROOM2, THBD, OSR2, TSHZ1, ZFYVE21, RCN3, HINT1, CNTN1, NR2F2, VGLL4, AFDN, CPQ, LEFTY2, PTRH1, SNED1, PLK5, NBL1, DDAH1, CBR3, CHGA, VEGFB, VKORC1, PYGM, PEBP1, CYP1B1, RAB3IL1, FAM20A, TCEAL1, FCGRT, S100A13, FAM162A, SFRP4, ACADL, HHIP, COL1A2, TMEM230, FSTL1, PTCH2, CCND2, EMP1, LGALS3, LAMP2, ALDH2, TRIM22, CDC42EP3, GSTM5, AKR1C2, PTGIS, PPIB, C8orf33, LRP1, ABLIM1, RASL11B, THY1, ZFP36L2, INSR, DZIP1, MANBAL, EGFR, CYP11A1, ARL1, AKAP12, AKR1C3, ZCCHC24, NFIA, BOD1, MAGED2, OMD, TFDP2, BHMT2, FAM229B, PRRX1, GTF2E2
Column: NIHMS1520903-supplement-4.xlsx-adultPTM_DEG-Differentially_expressed_genes_in_the_adult_PTM_cell_subset_relative_to_all_other_adult_somatic_cell_clusters
Caption: enriched for expression in fetal LCs compared to adult (Figure 5E; e.g., ribosomal genes, **Table S3**)

Genes (8): FGFR2, LGR4, ITGAV, KIT, FRZB, NOTCH2, PTCH1, NOTCH3
Column: NIHMS1520903-supplement-4.xlsx-neonatal_Receptor_Ligand-List_of_Receptor-ligand_pairs_indentified_in_the_neontal_cells
Caption: enriched for expression in fetal LCs compared to adult (Figure 5E; e.g., ribosomal genes, **Table S3**)

Genes (9): MFGE8, KITLG, FGF18, FGF10, RSPO2, DLK1, DHH, DLL3, WNT6
Column: NIHMS1520903-supplement-4.xlsx-neonatal_Receptor_Ligand-Unnamed_2
Caption: enriched for expression in fetal LCs compared to adult (Figure 5E; e.g., ribosomal genes, **Table S3**)

Paper: PMC6402825 (part 3 of 3)
